Gene lists read by software from the paper's tables and supplementary files (Rummagene). Names were converted to human gene symbols, whatever the organism studied; row order is not kept.

Genes (6): CTSG, HSD17B13, MBOAT7, PNPLA3, TAT, TM6SF2
Column: mmc1.pdf-5-SNPs; mmc4.pdf-32-SNPs

Genes (34): CCL1, CCL11, CCL13, CCL15, CCL17, CCL19, CCL2, CCL20, CCL21, CCL22, CCL23, CCL24, CCL25, CCL26, CCL27, CCL3, CCL7, CCL8, CX3CL1, CXCL1, CXCL10, CXCL11, CXCL12, CXCL13, CXCL16, CXCL2, CXCL5, CXCL6, CXCL8, CXCL9, IL10, IL4, IL6, MIF
Column: mmc1.pdf-7-Unnamed_0; mmc4.pdf-34-Unnamed_0

Genes (24): CCL1, CCL11, CCL13, CCL15, CCL2, CCL22, CCL23, CCL24, CCL25, CCL27, CCL3, CCL8, CXCL1, CXCL10, CXCL11, CXCL12, CXCL16, CXCL2, CXCL6, CXCL8, CXCL9, MIF, MMP2, MMP3
Column: mmc1.pdf-9-Unnamed_0; mmc4.pdf-36-Unnamed_0

Paper: PMC12455133
